Paper: PMC11931158
Source: Rummagene, which extracts columns of genes from supplementary tables. Genes are given as human symbols even where the study used another organism, and not in the table's order.

Column: fvets-12-1433814.nxml-Table_1-Country
Genes (5): CP, DCDC2, DMPK, NRG1, SGCA
